Paper: PMC6715657 (part 2 of 2)
Source: Rummagene, which extracts columns of genes from supplementary tables. Genes are given as human symbols even where the study used another organism, and not in the table's order.

Column: 41598_2019_48979_MOESM2_ESM.xlsx-S9_conservation_chondrocytes-Unnamed_5
Caption: gonads, among which 755 regions overlapped between the two tissues (Fig. 1D, Supplementary Tables **S1**)  Supplementary Tables
Genes (36): ACAN, ATRIP, COL11A1, COL27A1, COL2A1, COL9A1, COL9A2, COL9A3, CREB5, CRTAP, CSPG4, CTDSPL, CTHRC1, FARP1, FBLN2, FGFRL1, FSTL1, GINS4, GPC3, HAPLN1, HMGA2, HSPA5, ID2, JDP2, LAMA4, MATN1, MATN3, NSMCE3, PAF1, PAPSS2, PPP3CA, PRICKLE1, RBFOX2, RFWD3, RPLP0, WWP2

Column: 41598_2019_48979_MOESM2_ESM.xlsx-S9_conservation_chondrocytes-Unnamed_7
Caption: gonads, among which 755 regions overlapped between the two tissues (Fig. 1D, Supplementary Tables **S1**)  Supplementary Tables
Genes (347): ABCB6, ABCC3, ACBD6, ACSF2, ADAMTS17, ADAMTS3, ADAMTSL1, ADGRG6, ADGRL2, AKR1B10, ALDH1A3, ANKRD54, ANTXR1, ANXA11, ANXA5, AQP3, ARHGAP20, ARHGEF16, ARHGEF28, ARPC4, ASAP1, ATOX1, ATP13A2, ATP8B1, BCL6, BCL9L, BICD2, BMP4, BMP7, BNC2, BTBD19, C19orf25, C1QL1, C2CD2L, C2CD5, C8orf34, CACNA1G, CALHM5, CAMK1D, CAMK2D, CANX, CAP1, CARD19, CCDC3, CCKBR, CCN1, CD81, CDCP1, CDH11, CDHR4, CDON, CEP68, CHGB, CKAP4, CNKSR2, CNMD, CNNM1, CNOT9, COL13A1, COL22A1, COL5A2, COMMD1, COMMD3, CPA6, CPQ, CREB3L2, CRTC1, CSGALNACT1, CYP26B1, CYTL1, DACT1, DCAF7, DDX25, DHRS3, DISP1, DLG1, DLX5, DNAJC1, DNM1, DUSP6, EBF1, EEF1D, EEF1E1, EFEMP1, EGFR, EIF2AK3, EIF4E3, ELK3, EMILIN3, EMP1, EMP2, ENPP2, ENPP6, EPYC, ERH, ETV1, ETV5, EVA1A, EYA4, F2RL3, FERMT2, FGFR1, FHL1, FIBIN, FKBP9, FLAD1, FNDC3B, FOXK1, FOXO1, FRMD6, FRZB, FSTL4, FYB2, GAS2, GLI3, GMEB1, GPR157, HDAC3, HIC2, HIP1R, HNRNPR, HOXC11, HOXD11, HOXD8, HPSE2, HSD17B7, IGFBP2, IL13RA2, IL16, IL17RD, IL23R, IMPA2, INTS7, IRF2BP2, ITGA8, JPH2, JUN, KCNA3, KCNK1, KCNQ1, KCNQ5, KIF16B, KIF26B, KLF2, KLHDC1, KLHDC4, LAMA3, LAPTM4A, LDB2, LGALS1, LGALS3, LMO7, LMX1B, LOXL4, LPAR1, LPAR2, LPL, LRIG3, LRRC3B, LSM4, LTBP1, MAP3K5, MATN4, MBNL2, MBNL3, MCTP2, MECOM, MEOX2, MICAL1, MICOS10, MICU1, MKX, MMP17, MMP2, MOB3A, MON2, MRPL24, MRPL35, MRPS12, MSX1, MTAP, MUTYH, MYLIP, MYO1B, MYOF, NDNF, NEDD9, NEK6, NET1, NFATC1, NFIA, NFKB2, NFYB, NOB1, NOG, NRIP3, NT5DC1, NUMA1, OPRM1, OSTF1, OTOA, PAPSS1, PATJ, PBK, PCGF2, PCSK5, PDE3B, PDGFC, PDGFD, PDIA5, PDLIM4, PDPR, PEF1, PHACTR2, PLCG1, PLEKHG5, PLSCR1, POGLUT2, PPP1R17, PRDM16, PRICKLE2, PRKCH, PRKD1, PRKRIP1, PROK2, PRRX1, PRRX2, PSMB3, PTBP1, PTGFR, PTH1R, PTPN13, PTX3, PYGO1, RAB28, RARB, RASL11B, RASSF8, RBM15, RFTN2, RNF122, RNF220, ROR2, RPL19, RPL21, RPL23, RPL26L1, RPL27A, RPL35, RPL36, RPLP1, RPLP2, RPS14, RPS15A, RPS28, RPS3, RPS3A, RUNX2, RYBP, SALL1, SAMD11, SCARF2, SCIN, SCUBE2, SDC3, SDK1, SEMA3D, SERPINB2, SERPINF1, SETBP1, SFT2D1, SGK3, SHROOM4, SIRT2, SIX1, SKA2, SLC10A7, SLC12A8, SLC35D1, SLC38A1, SLC6A14, SLIT3, SMAD3, SMAD6, SMARCA2, SMARCAD1, SNED1, SNRPE, SPSB1, SRGAP2, SRSF5, SUCO, SULF1, SUSD5, SVIL, SYDE2, SYPL2, TAF12, TANC1, TBX15, TBX18, TCF12, TCF15, TCF7L2, TFAP2C, TGFBI, TGFBR3, THADA, THSD4, TIMM50, TIMP3, TLCD1, TMEM131L, TMEM132C, TMEM26, TMEM45A, TMTC1, TMTC2, TNFAIP8, TNNC2, TNNT3, TNS3, TOM1L1, TP53RK, TRABD2B, TRIM29, TRPS1, TWSG1, UBA7, UPF2, USP46, UST, VEGFD, VOPP1, VPS13B, VPS37B, WIF1, WNK4, WNT5A, ZCCHC24, ZDHHC16, ZFHX3, ZFHX4, ZHX3, ZNF385B, ZNF521, ZP1

Column: 41598_2019_48979_MOESM2_ESM.xlsx-S10_conservation_Sertoli-Unnamed_7
Caption: gonads, among which 755 regions overlapped between the two tissues (Fig. 1D, Supplementary Tables **S1**)  Supplementary Tables
Genes (244): AACS, AMD1, APTX, ARHGAP27, ARIH2, ARK2C, ARPC4, ARRDC1, ARRDC4, ATOX1, ATP6V0B, ATP8A1, ATPAF2, ATRIP, AURKA, BSG, C19orf25, CALCOCO2, CAPZB, CASP1, CASTOR1, CCDC137, CCDC61, CCDC77, CDC23, CDC7, CDH2, CDK5RAP3, CENPK, CEP131, CEP44, CHCHD2, CHEK1, CHTF18, CLSPN, CLTA, CNNM4, CNPY3, COQ7, CPD, CRELD1, CRELD2, CTDSPL, CTSZ, DCAF7, DDOST, DERL3, DGKZ, DHCR24, DHX37, DNAJB11, DNAJB9, DOHH, DPH2, DPP9, DUT, EDF1, EIF5A2, ELOVL7, ENKD1, ENO1, ENPP4, ENSA, ERP29, ETHE1, ETS1, FAM117A, FAM76A, FANCG, FDFT1, FGD5, FKBP14, FLAD1, GM2A, GMNN, GNA12, GPX3, GSS, H2AZ2, HABP4, HINT2, HORMAD1, HOXC9, HSD17B11, HSP90B1, HSPA5, HSPBP1, IGF2, IMP4, ING2, KCNT1, KIF1B, LAMC1, LAPTM4A, LHFPL5, LIMK1, LMAN2, LMBR1L, LMF1, LPAR2, LPCAT3, LSM1, LSM8, MANF, MAPRE3, MARCKSL1, MCAM, MDK, MED16, MIS12, MLH1, MPHOSPH8, MPV17, MRPL24, MRPL35, MRPL51, MRPL9, MRPS34, MTERF3, MUTYH, MVB12A, MXRA7, MYCL, MYL9, MYLIP, MYO18A, N4BP3, NADK2, NAGA, NDUFB3, NDUFS7, NDUFS8, NEMP1, NFYA, NOL6, NSDHL, NUDT16L1, NUDT9, NUMB, OVCA2, PABPC4, PAPOLA, PDGFB, PDIA3, PDIA6, PDP1, PEBP1, PGAP2, PGF, PGK1, PHKG1, PIGG, PIGS, PKM, PLAA, PLEKHF2, PLEKHJ1, POLR2E, POLR2L, POR, PPARD, PRKAR2A, PROX2, PRR11, PSMB3, RAB24, RAB8A, RAD9A, RBM15, RBPMS2, RBX1, RCSD1, RFK, RFWD3, RNF121, RPIA, RPL19, RPL22L1, RPN2, RPS15A, RPS25, RPS28, RPUSD1, SCAMP2, SDE2, SDF2L1, SELENOF, SERF1A, SERINC3, SERPING1, SF3A2, SFXN2, SFXN5, SHC1, SIDT2, SIRT2, SKA2, SLBP, SLC30A5, SLC38A12, SMAD2, SNRPC, SNX5, SOD1, SPRYD3, SRSF5, SSRP1, STARD3, STT3A, SUCO, SUFU, SUMF2, SYPL2, TACC3, TCIRG1, TDRKH, TEPSIN, TESC, TIE1, TLCD1, TLE4, TMEM129, TMEM161A, TMEM214, TOB2, TOM1, TRAPPC6B, TXN2, UBE2C, UGGT1, UNC5C, USP43, UTS2B, VCP, VOPP1, WDR81, XPA, XRCC3, YIPF3, YJU2, ZCCHC17, ZCCHC24, ZFAND2A, ZFAND6

Column: 41598_2019_Article_48979.nxml--Unnamed_3
Caption: used as substitutes for chicken chondrocytes and Sertoli cells, respectively. The results showed that **1**  List of conserved SOX9-regulated genes in developing chondrocytesGene symbol (chicken)PAF1FGFRL1LAMA4MATN3ID2HAPLN1COL2A1FSTL1PAPSS2FARP1ATRIPCOL9A1HSPA5COL9A3COL11A1PPP3CACOL9A2ACANGINS4WWP2CRTAPCSPG4RBFOX2RFWD3JDP2PRICKLE1MATN1COL27A1CTDSPLCREB5CTHRC1GPC3HMGI-CNDNL2FBLN2RPLP0
Genes (25): ATRIP, COL9A1, COL9A3, CREB5, CRTAP, CSPG4, CTDSPL, CTHRC1, FARP1, FBLN2, FSTL1, GINS4, GPC3, HSPA5, ID2, JDP2, LAMA4, NSMCE3, PAF1, PPP3CA, PRICKLE1, RBFOX2, RFWD3, RPLP0, WWP2
